Paper: PMC2391158
Source: Rummagene, which extracts columns of genes from supplementary tables. Genes are given as human symbols even where the study used another organism, and not in the table's order.

Column: 1471-2350-9-39.nxml--Symbol; 1471-2350-9-39-S1.xls-additional_file_1-Unnamed_0
Caption: expression profile or linkage to schizophrenia for the ten genes is summarized in Table **2**  Reported alterations in expression pattern, linked markers and the number of 185 SNPs tested for each of the 10 candidate genesENO2GSK3BMAPK14PGAM1ENO1GAPDHHK1PCK2PCK1FBP1
Genes (10): ENO1, ENO2, FBP1, GAPDH, GSK3B, HK1, MAPK14, PCK1, PCK2, PGAM1
